Paper: PMC12062498
Source: Rummagene, which extracts columns of genes from supplementary tables. Genes are given as human symbols even where the study used another organism, and not in the table's order.

Column: 41598_2025_Article_585.nxml-Table_1-Name
Genes (6): DSC3, GJB1, PLCG2, PKP1, ARSL, CXCL3
